Paper: PMC12084007
Gene lists read by software from the paper's tables and supplementary files (Rummagene). Names were converted to human gene symbols, whatever the organism studied; row order is not kept.

Column: mmc6.xlsx-2025-01-22_EOS_Pairing_Compouds-gene_name
Genes (597): AAK1 ABCB1 ABCB11 ABCC2 ABCC4 ABCD1 ABCG2 ABL1 ABL2 ACAD10 ACHE ACOX1 ACP1 ACVR1 ACVR1B ADAM17 ADCY3 ADORA1 ADORA2A ADORA2B ADORA3 ADRA1A ADRA1B ADRA1D ADRA2A ADRA2B ADRA2C ADRB1 ADRB2 AGL ALB ALDH1A1 ALK ALOX12 ALOX15 ALOX15B ALOX5 ALPG ALPI ALPL ANKK1 APEX1 APLNR APP AR ATM ATP1A1 AURKA AURKB AURKC AVPR2 AXL BACE1 BACE2 BCHE BCL2A1 BCR BDKRB1 BLK BLM BMP2K BMPR1B BRAF BRD1 BRD7 BRD9 BRPF1 BRPF3 BRSK1 BRSK2 BTK CA1 CA12 CA13 CA14 CA2 CA3 CA4 CA5A CA5B CA6 CA7 CA9 CACNA1B CACNA1C CAMK1D CAMK2A CAMK2D CAMK2G CAMKK2 CASP1 CASP7 CASR CCKBR CCL3 CCND1 CCND2 CCNK CCR1 CCR2 CCR4 CCR5 CCR8 CDK1 CDK11A CDK11B CDK13 CDK16 CDK17 CDK19 CDK2 CDK3 CDK4 CDK5 CDK6 CDK7 CDK8 CDK9 CDKL2 CECR2 CHEK1 CHEK2 CHRM1 CHRM2 CHRM3 CHRM4 CHRM5 CHUK CISD1 CIT CLK1 CLK2 CLK4 CNGA1 CNGA2 CRBN CREBBP CSF1R CSF2 CSK CSNK1D CSNK2A1 CSNK2A2 CTNNB1 CXCR1 CXCR4 CYP1A1 CYP1A2 CYP1B1 CYP26A1 CYP26B1 CYP2C19 CYP2C8 CYP2C9 CYP2D6 CYP2J2 CYP3A4 CYP51A1 DAPK3 DCK DDR1 DDR2 DDX3X DGAT1 DHFR DNAJA1 DOHH DPEP1 DPP4 DRD1 DRD2 DRD3 DRD4 DRD5 DSTYK DYRK1A DYRK1B EGFR EHMT1 EHMT2 EIF2AK1 EIF2AK2 ELANE EPHA1 EPHA2 EPHA3 EPHA4 EPHA5 EPHA7 EPHA8 EPHB2 EPHB3 EPHB4 EPHB6 ERBB2 ERBB4 ERCC2 ERN1 ERVW-1 ESR1 ESR2 EZH1 EZH2 F10 FAAH FASN FECH FER FES FGFR1 FGFR3 FGR FLT1 FLT3 FLT4 FOLR1 FOLR2 FPGS FRK FTL FYN GAA GABRA1 GAK GANAB GANC GBA1 GLA GLB1 GLI1 GLRA1 GMNN GNAI2 GRIA3 GRIK1 GRIN1 GRK5 GSC2 GSK3A GSK3B H1-0 H6PD HBB HCK HDAC2 HEXA HEXB HIF1A HIPK2 HIPK3 HIPK4 HMGB1 HMGCR HNF4A HNMT HPGD HPSE HRH1 HRH2 HRH3 HRH4 HSD17B10 HSP90AA1 HSPD1 HTR1A HTR1B HTR1D HTR1E HTR1F HTR2A HTR2B HTR2C HTR3A HTR4 HTR5A HTR6 HTR7 HTT IDH2 IDO1 IKBKB IL1B IL6 IMPA1 INPPL1 INSR IRAK1 IRAK3 IRAK4 ITGAL ITK JAK2 JAK3 KARS1 KCND3 KCNH2 KCNJ1 KCNK10 KCNK2 KCNMA1 KCNMB1 KCNN1 KCNN2 KCNN3 KCNQ4 KCNT1 KDM1A KDM4A KDM4E KDM5B KDM5C KDM6A KDM6B KDR KIT KMT2A L3MBTL1 LCK LCT LGALS3 LIMK1 LIMK2 LMNA LRRK2 LTC4S LTK LYN MAOA MAP2K1 MAP2K2 MAP2K4 MAP2K5 MAP3K1 MAP3K19 MAP3K20 MAP3K7 MAP3K8 MAP4K1 MAP4K2 MAP4K3 MAP4K4 MAP4K5 MAPK1 MAPK10 MAPK14 MAPK7 MAPK8 MAPK9 MAPKAPK2 MAPT MARK2 MARK3 MARK4 MCL1 MCM4 MDC1 MDH1 MELK MERTK MET MGAM MINK1 MITF MKNK2 MMP1 MMP10 MMP13 MMP14 MMP2 MMP3 MMP7 MMP8 MMP9 MST1R MTOR MUSK NAPEPLD NCOA1 NCOA3 NDUFA13 NEK2 NEK9 NFKB1 NISCH NLK NOS1 NOX1 NPC1 NPSR1 NPY1R NPY5R NQO2 NR1D1 NR1D2 NR1H3 NR1H4 NR1I2 NR4A2 NR5A1 NT5E NTRK1 NTRK2 NTRK3 NUAK2 OPRD1 OPRK1 OPRM1 P2RX2 P2RX3 P2RX4 P2RX7 PAK1 PAK4 PARP1 PARP10 PARP11 PARP12 PARP14 PARP15 PARP16 PARP2 PARP3 PARP4 PARP6 PARP8 PCNA PDE10A PDE2A PDGFRA PDGFRB PDLIM7 PDPK1 PHKA2 PHKG2 PIK3C3 PIM1 PIM3 PIP4K2A PIP4K2C PKN2 PLA2G1B PLD1 PLD2 PLIN1 PLIN5 PLK1 PLK2 PLK3 PLK4 PMP22 POLA1 POLB PPARG PRCP PRKAA1 PRKACA PRKAG1 PRKAG2 PRKCA PRKCD PRKCG PRKD2 PRKD3 PRKX PTK2 PTK2B PTK6 PTPN11 RAB10 RAB6A RAB9A RAD52 RAF1 RARA RARB RARG RECQL RET RGS16 RGS19 RGS4 RGS7 RGS8 RIOK2 RIPK2 ROCK1 ROCK2 RORC ROS1 RPS6KA1 RPS6KA3 RPS6KB1 RRM1 RRM2 RXRA S1PR1 SCN1A SCN2A SCN5A SETD7 SGK1 SGK2 SHMT2 SI SIGMAR1 SIK1 SIK2 SIK3 SLC10A1 SLC19A1 SLC22A1 SLC22A11 SLC22A2 SLC22A3 SLC22A6 SLC22A8 SLC25A6 SLC46A1 SLC47A1 SLC47A2 SLC6A2 SLC6A3 SLC6A4 SLCO1B1 SLCO1B3 SLCO1C1 SLK SMARCA2 SMN1 SOAT1 SPHK1 SPHK2 SRC SRMS SRPK1 SST ST14 STAT6 STK10 STK16 STK17A STK26 STK3 STK33 STK36 STK4 SYK TACR1 TACR2 TACR3 TAF1 TAF1L TAOK1 TAOK2 TAOK3 TBXAS1 TCF4 TDP1 TEC TEK TGFBR1 TGFBR2 THPO THRA THRB TIE1 TIPARP TK1 TMEM97 TNF TNIK TNK1 TNK2 TNKS TNKS2 TNNI3K TOP2A TOP2B TP53 TSHR TSSK2 TTK TTR TUBA1A TYK2 TYMS TYRO3 UBE2N UGCG ULK1 USP10 USP13 USP2 WNT3A XIAP YES1 ZAP70

Column: mmc10.xlsx-TARGETS-gene_name
Genes (2145): AADAT AAK1 ABAT ABCA1 ABCB1 ABCB11 ABCC1 ABCC2 ABCC3 ABCC4 ABCC5 ABCC8 ABCC9 ABCD1 ABCG2 ABHD12 ABHD16A ABHD6 ABL1 ABL2 ACACA ACACB ACAD10 ACAD11 ACADVL ACAT1 ACE ACE2 ACHE ACKR3 ACLY ACMSD ACOX1 ACOX3 ACP1 ACR ACSL4 ACSL5 ACTR2 ACVR1 ACVR1B ACVR1C ACVR2A ACVR2B ACVRL1 ACY1 ADA ADAM10 ADAM12 ADAM17 ADAM9 ADAMTS4 ADAMTS5 ADCK1 ADCK5 ADCY1 ADCY2 ADCY3 ADCY8 ADGRG3 ADH1A ADH1B ADH1C ADH4 ADH7 ADK ADORA1 ADORA2A ADORA2B ADORA3 ADRA1A ADRA1B ADRA1D ADRA2A ADRA2B ADRA2C ADRB1 ADRB2 ADRB3 AGER AGL AGO2 AGTR1 AGTR2 AHCY AHR AK2 AKR1A1 AKR1B1 AKR1B10 AKR1C1 AKR1C2 AKR1C3 AKR1C4 AKR1D1 AKT1 AKT2 AKT3 ALB ALDH1A1 ALDH1A2 ALDH1A3 ALDH1B1 ALDH2 ALDH3A1 ALDOA ALK ALKBH5 ALOX12 ALOX15 ALOX15B ALOX5 ALOX5AP ALPG ALPI ALPL AMD1 AMY1A AMY2A ANKK1 ANO1 ANO2 ANPEP ANXA1 ANXA2 ANXA3 ANXA4 ANXA5 AOAH AOC1 AOC3 AOX1 AP2S1 AP4S1 APAF1 APBA1 APEX1 APLNR APOBEC3A APOBEC3G APP APRT AQP1 AQP3 AR ARAF ARF1 ARHGAP35 ARIH1 ARPP19 ARRB1 ARRB2 ASAH1 ASIC1 ASIC2 ASIC3 ASPH ATG4B ATIC ATM ATP1A1 ATP2A1 ATP2A2 ATP2A3 ATP4A ATP5F1E ATP6V1A ATR ATXN1 AURKA AURKB AURKC AVPR1A AVPR1B AVPR2 AXIN2 AXL BACE1 BACE2 BAD BARD1 BAZ2A BAZ2B BBOX1 BCAR1 BCHE BCL2 BCL2A1 BCL2L1 BCL2L2 BCR BDKRB1 BECN1 BGLAP BHMT BIRC2 BIRC3 BIRC7 BLK BLM BLVRB BMP2K BMP4 BMPR1A BMPR1B BMPR2 BMX BPTF BRAF BRCA1 BRD1 BRD2 BRD3 BRD4 BRD7 BRD9 BRDT BRPF1 BRPF3 BRS3 BRSK1 BRSK2 BRWD1 BTK BUB1 C1R C1S C3AR1 C5 C5AR1 C9 CA1 CA10 CA11 CA12 CA13 CA14 CA2 CA3 CA4 CA5A CA5B CA6 CA7 CA8 CA9 CACNA1A CACNA1B CACNA1C CACNA1D CACNA1E CACNA1F CACNA1G CACNA1H CACNA1I CACNA1S CACNA2D1 CACNA2D2 CACNA2D3 CACNB1 CACNB2 CACNB3 CACNB4 CACNG1 CALCA CALCRL CALM1 CAMK1 CAMK1D CAMK1G CAMK2A CAMK2B CAMK2D CAMK2G CAMK2N2 CAMK4 CAMKK1 CAMKK2 CAPN1 CAPN2 CAPN3 CAPN9 CARM1 CASK CASP1 CASP2 CASP3 CASP4 CASP5 CASP6 CASP7 CASP8 CASP9 CASR CAT CATSPER1 CATSPER2 CATSPER3 CATSPER4 CBR1 CBS CBX2 CBX4 CBX6 CBX7 CBX8 CCK CCKAR CCKBR CCL2 CCL3 CCNA2 CCNB1 CCNC CCND1 CCND2 CCND3 CCNE1 CCNK CCNT1 CCNY CCR1 CCR2 CCR3 CCR4 CCR5 CCR6 CCR7 CCR8 CD274 CD38 CD69 CDC25A CDC25B CDC25C CDC42 CDC42BPA CDC42BPB CDC42BPG CDC7 CDH11 CDK1 CDK10 CDK11A CDK11B CDK12 CDK13 CDK14 CDK15 CDK16 CDK17 CDK18 CDK19 CDK2 CDK3 CDK4 CDK5 CDK6 CDK7 CDK8 CDK9 CDKL1 CDKL2 CDKL3 CDKL5 CDY1 CDYL CDYL2 CECR2 CEL CELA1 CELA2A CERK CES2 CETP CFB CFTR CGAS CHAT CHEK1 CHEK2 CHIA CHRM1 CHRM2 CHRM3 CHRM4 CHRM5 CHRNA1 CHRNA2 CHRNA3 CHRNA4 CHRNA5 CHRNA6 CHRNA7 CHRNA9 CHRNB2 CHRNB4 CHRND CHRNE CHUK CILK1 CISD1 CISD2 CIT CLCN1 CLCN2 CLCN7 CLCNKA CLCNKB CLK1 CLK2 CLK3 CLK4 CLPP CMA1 CMPK1 CNGA1 CNGA2 CNGA3 CNR1 CNR2 COMT COQ8A COQ8B CPA1 CPA3 CPB1 CPB2 CPT1A CRABP1 CRABP2 CRBN CREB1 CREBBP CRHBP CRHR1 CRYAB CRYZ CSF1R CSF2 CSK CSN2 CSNK1A1 CSNK1A1L CSNK1D CSNK1E CSNK1G1 CSNK1G2 CSNK1G3 CSNK2A1 CSNK2A2 CSNK2A3 CSNK2B CTDSP1 CTH CTNNB1 CTRB1 CTRL CTSA CTSB CTSC CTSD CTSE CTSF CTSG CTSH CTSK CTSL CTSS CTSV CTSZ CXCL8 CXCR1 CXCR2 CXCR3 CXCR4 CXCR5 CYBA CYBB CYP11A1 CYP11B1 CYP11B2 CYP17A1 CYP19A1 CYP1A1 CYP1A2 CYP1B1 CYP21A2 CYP24A1 CYP26A1 CYP26B1 CYP27B1 CYP2A13 CYP2A6 CYP2B6 CYP2C19 CYP2C8 CYP2C9 CYP2D6 CYP2E1 CYP2J2 CYP3A4 CYP3A5 CYP46A1 CYP4A11 CYP4Z1 CYP51A1 CYP7A1 CYP8B1 CYSLTR1 CYSLTR2 DAGLA DAGLB DAO DAPK1 DAPK2 DAPK3 DBH DCK DCLK1 DCLK2 DCLK3 DCLRE1C DCPS DCTPP1 DDAH1 DDB1 DDC DDIT3 DDR1 DDR2 DDX1 DDX3X DDX6 DEGS1 DERA DGAT1 DHFR DHODH DHPS DHRS9 DHX30 DKK1 DLAT DLD DLK1 DMPK DNAJA1 DNASE1 DNMT1 DNMT3A DNMT3B DNMT3L DNPH1 DOHH DOT1L DPEP1 DPP3 DPP4 DPP7 DPP8 DPP9 DPYD DRD1 DRD2 DRD3 DRD4 DRD5 DSTYK DUSP1 DUSP3 DUSP6 DYRK1A DYRK1B DYRK2 DYRK3 DYRK4 EBP EDNRA EDNRB EED EEF2K EGFR EGLN1 EGLN2 EGLN3 EHMT1 EHMT2 EIF2AK1 EIF2AK2 EIF2AK3 EIF2AK4 EIF4A1 EIF4E EIF4G1 ELANE ELAVL1 ELAVL3 ENGASE ENO1 ENPP2 EP300 EPAS1 EPHA1 EPHA2 EPHA3 EPHA4 EPHA5 EPHA6 EPHA7 EPHA8 EPHB1 EPHB2 EPHB3 EPHB4 EPHB6 EPHX1 EPHX2 EPX ERAP1 ERBB2 ERBB3 ERBB4 ERCC2 ERN1 ERN2 ERVW-1 ESR1 ESR2 ESRRA ESRRB ESRRG ETFB ETV5 ETV6 EYA2 EYA3 EZH1 EZH2 F10 F12 F13A1 F2 F2R F2RL1 F2RL3 F3 F9 FAAH FABP1 FABP2 FABP3 FABP4 FABP5 FABP6 FADS1 FAP FARSB FASN FBP1 FBXO3 FCER2 FCRL3 FDFT1 FDPS FECH FER FES FFAR1 FFAR4 FGB FGF1 FGF2 FGF6 FGFR1 FGFR2 FGFR3 FGFR4 FGR FKBP14 FKBP1A FKBP1B FKBP4 FKBP5 FLT1 FLT3 FLT4 FNTB FOLH1 FOLR1 FOLR2 FPGS FPR1 FPR2 FRK FTL FTMT FTO FUCA1 FUT4 FUT6 FUT7 FUT9 FXN FYN G6PD GAA GABBR1 GABBR2 GABRA1 GABRA2 GABRA3 GABRA4 GABRA5 GABRA6 GABRB3 GABRG1 GABRG2 GABRR1 GABRR2 GABRR3 GAD2 GAK GAL GALE GALK1 GALNT2 GALR3 GANAB GANC GAPDH GARS1 GART GAS6 GBA1 GBA2 GBA3 GCGR GFER GGCX GHRHR GHSR GIPR GJA1 GJA10 GJA3 GJA4 GJA5 GJA8 GJA9 GJB1 GJB2 GJB3 GJB4 GJB5 GJB6 GJB7 GJC1 GJC2 GJC3 GJD2 GJD3 GJD4 GJE1 GLA GLB1 GLI1 GLO1 GLP1R GLRA1 GLRA2 GLRA3 GLRB GLS GLUD1 GLUD2 GLUL GMNN GNAI2 GNRHR GOT1 GP1BA GP6 GP9 GPBAR1 GPCPD1 GPER1 GPR119 GPR139 GPR17 GPR183 GPR3 GPR35 GPR39 GPR52 GPR55 GPR84 GPR87 GPR88 GPRC6A GPT GPT2 GPX1 GPX2 GPX3 GPX4 GPX5 GPX6 GPX7 GRIA1 GRIA2 GRIA3 GRIA4 GRIK1 GRIK2 GRIK3 GRIK4 GRIK5 GRIN1 GRIN2A GRIN2B GRIN2C GRIN2D GRIN3A GRIN3B GRK1 GRK2 GRK4 GRK5 GRK6 GRK7 GRM1 GRM2 GRM3 GRM4 GRM5 GRM6 GRM7 GRM8 GSC2 GSDMD GSK3A GSK3B GSPT2 GSR GSS GSTA1 GSTK1 GSTM1 GSTM2 GSTO1 GSTP1 GTPBP4 GUCY1A2 GUSB H1-0 H6PD HASPIN HBB HCAR1 HCAR2 HCAR3 HCK HCN1 HCN2 HCN3 HCN4 HCRTR1 HCRTR2 HDAC1 HDAC10 HDAC11 HDAC2 HDAC3 HDAC4 HDAC5 HDAC6 HDAC7 HDAC8 HDAC9 HEXA HEXB HGFAC HIF1A HIF1AN HINT1 HIPK1 HIPK2 HIPK3 HIPK4 HK2 HKDC1 HLA-A HLCS HMGB1 HMGCR HMOX1 HMOX2 HNF4A HNMT HNRNPA1 HPD HPGD HPGDS HPN HPRT1 HPSE HRH1 HRH2 HRH3 HRH4 HSD11B1 HSD11B2 HSD17B1 HSD17B10 HSD17B2 HSD17B3 HSD17B8 HSD3B1 HSF1 HSP90AA1 HSP90AB1 HSP90B1 HSPA1A HSPA5 HSPA8 HSPB1 HSPD1 HTR1A HTR1B HTR1D HTR1E HTR1F HTR2A HTR2B HTR2C HTR3A HTR3B HTR4 HTR5A HTR6 HTR7 HTT HUNK IARS1 IARS2 ICAM1 ICMT IDE IDH1 IDH2 IDI1 IDO1 IDO2 IGF1R IKBKB IKBKE IKBKG IL10 IL15 IL1B IL2 IL5 IL5RA IL6 ILK IMPA1 IMPDH1 IMPDH2 INHA INMT INPPL1 INSR INSRR IP6K2 IPMK IRAK1 IRAK3 IRAK4 ITGA2B ITGAL ITGAV ITGB3 ITK ITPR1 IYD JAK1 JAK2 JAK3 JMJD7 JUN KARS1 KAT2B KCNA1 KCNA10 KCNA2 KCNA3 KCNA4 KCNA5 KCNA6 KCNA7 KCNB2 KCNC1 KCNC2 KCND2 KCND3 KCNH1 KCNH2 KCNH6 KCNH7 KCNJ1 KCNJ11 KCNJ12 KCNJ2 KCNJ3 KCNJ4 KCNJ5 KCNJ6 KCNJ8 KCNK10 KCNK2 KCNK3 KCNK9 KCNMA1 KCNMB1 KCNN1 KCNN2 KCNN3 KCNN4 KCNQ1 KCNQ2 KCNQ3 KCNQ4 KCNQ5 KCNT1 KCNT2 KDM1A KDM1B KDM2A KDM3A KDM4A KDM4C KDM4D KDM4E KDM5A KDM5B KDM5C KDM5D KDM6A KDM6B KDM7A KDR KEAP1 KIF11 KIF15 KIT KLF10 KLF5 KLK1 KLK14 KLK4 KLK5 KLK7 KLKB1 KMO KMT2A KMT5A KMT5B KMT5C KRAS KRT12 KRT2 KSR2 KYAT1 KYAT3 L3MBTL1 L3MBTL3 LAP3 LATS1 LATS2 LCK LCT LDHA LDHB LEO1 LGALS1 LGALS3 LIG1 LIMK1 LIMK2 LIPC LIPF LIPG LMNA LMTK3 LNPEP LONP1 LOX LOXL2 LOXL3 LOXL4 LPA LPAR1 LPAR2 LPAR3 LPAR4 LPAR5 LPL LPO LRRK2 LSS LTA4H LTB4R LTB4R2 LTC4S LTK LYN LYPLA1 LYPLA2 MAK MALT1 MAOA MAOB MAP1LC3A MAP1LC3B MAP2K1 MAP2K2 MAP2K3 MAP2K4 MAP2K5 MAP2K6 MAP2K7 MAP3K1 MAP3K10 MAP3K11 MAP3K12 MAP3K13 MAP3K15 MAP3K19 MAP3K2 MAP3K20 MAP3K3 MAP3K4 MAP3K5 MAP3K6 MAP3K7 MAP3K8 MAP3K9 MAP4K1 MAP4K2 MAP4K3 MAP4K4 MAP4K5 MAPK1 MAPK10 MAPK11 MAPK12 MAPK13 MAPK14 MAPK15 MAPK3 MAPK4 MAPK6 MAPK7 MAPK8 MAPK8IP1 MAPK9 MAPKAP1 MAPKAPK2 MAPKAPK3 MAPKAPK5 MAPT MARK1 MARK2 MARK3 MARK4 MAS1 MAST1 MATK MBTD1 MC3R MC4R MC5R MCCC1 MCCC2 MCHR1 MCL1 MCM4 MCOLN1 MCOLN2 MCOLN3 MDC1 MDH1 MDH2 MDM2 MDM4 MDN1 MELK MEN1 MERTK MET METAP1 METAP2 METTL3 MGAM MGAM2 MGLL MGMT MIF MINK1 MITF MKNK1 MKNK2 MLKL MLN MLNR MLST8 MLX MME MMP1 MMP10 MMP11 MMP12 MMP13 MMP14 MMP15 MMP16 MMP17 MMP19 MMP2 MMP20 MMP21 MMP24 MMP25 MMP26 MMP27 MMP28 MMP3 MMP7 MMP8 MMP9 MOGS MPEG1 MPG MPI MPL MPO MRGPRX2 MSRA MST1R MT-ATP6 MT-CO1 MT-CO2 MT-CYB MT-ND1 MT-ND4 MT2A MTAP MTNR1A MTNR1B MTOR MTREX MTTP MUC2 MUSK MYH10 MYLK MYLK2 MYLK3 MYLK4 MYO3A MYO3B MYOC NAE1 NALCN NAMPT NAPEPLD NAPRT NAT10 NCF1 NCKAP1 NCOA1 NCOA2 NCOA3 NCOR2 NDUFA13 NEDD4 NEK1 NEK11 NEK2 NEK3 NEK4 NEK5 NEK6 NEK7 NEK9 NEU1 NEU2 NEU3 NEU4 NFE2L2 NFKB1 NFKB2 NFKBIA NIM1K NISCH NLK NLRP3 NME2 NNMT NOD1 NOD2 NOS1 NOS2 NOS3 NOX1 NOX3 NOX4 NOX5 NPBWR1 NPC1 NPC1L1 NPEPPS NPFFR2 NPSR1 NPTXR NPY1R NPY2R NPY4R NPY5R NQO1 NQO2 NR0B1 NR1D1 NR1D2 NR1H2 NR1H3 NR1H4 NR1I2 NR1I3 NR2C2 NR2E1 NR2E3 NR2F2 NR3C1 NR3C2 NR4A1 NR4A2 NR5A1 NSD2 NT5E NTRK1 NTRK2 NTRK3 NTS NUAK1 NUAK2 NUDT1 ODC1 OGA OGFOD1 OLA1 OPA1 OPRD1 OPRK1 OPRL1 OPRM1 OR51E2 ORAI1 ORAI2 ORM1 OSBP2 OXER1 OXGR1 OXSR1 OXTR P2RX1 P2RX2 P2RX3 P2RX4 P2RX5 P2RX6 P2RX7 P2RY1 P2RY11 P2RY12 P2RY13 P2RY14 P2RY2 P2RY4 P2RY6 P4HA1 P4HTM PADI4 PAH PAK1 PAK2 PAK3 PAK4 PAK5 PAK6 PANK1 PANK2 PANK3 PANX1 PANX2 PANX3 PAOX PARG PARP1 PARP10 PARP11 PARP12 PARP14 PARP15 PARP16 PARP2 PARP3 PARP4 PARP6 PARP8 PASK PAX6 PAX8 PBK PBRM1 PC PCCA PCCB PCNA PCSK7 PCYT1A PDCD4 PDE10A PDE11A PDE1A PDE1B PDE1C PDE2A PDE3A PDE3B PDE4A PDE4B PDE4C PDE4D PDE5A PDE6A PDE6C PDE6D PDE6G PDE6H PDE7A PDE7B PDE8A PDE9A PDGFA PDGFB PDGFRA PDGFRB PDK1 PDK2 PDLIM7 PDPK1 PDXK PDYN PEBP1 PEPD PER1 PFKFB3 PFKP PGA5 PGD PGF PGR PGRMC1 PHF8 PHKA1 PHKA2 PHKG1 PHKG2 PHLPP2 PHOSPHO1 PI4K2A PI4KA PI4KB PIK3C2A PIK3C2B PIK3C2G PIK3C3 PIK3CA PIK3CB PIK3CD PIK3CG PIK3R1 PIK3R2 PIM1 PIM2 PIM3 PIN1 PIP4K2A PIP4K2B PIP4K2C PIP5K1A PIP5K1C PIR PITRM1 PKD2 PKD2L1 PKLR PKM PKMYT1 PKN1 PKN2 PKN3 PKNOX1 PLA2G1B PLA2G2A PLA2G4A PLA2G6 PLA2G7 PLAT PLAU PLCG1 PLCG2 PLCL1 PLD1 PLD2 PLG PLIN1 PLIN5 PLK1 PLK2 PLK3 PLK4 PMM2 PMP22 PNLIP PNMT PNPLA2 POLA1 POLB POLH POLI POLK POMC PON1 POR PORCN POU2F1 POU2F2 PPARA PPARD PPARG PPM1B PPM1D PPOX PPP1CC PPP2R1A PPP2R5A PPP3CA PRCP PREP PRKAA1 PRKAA2 PRKAB1 PRKAB2 PRKACA PRKACB PRKACG PRKAG1 PRKAG2 PRKAR1A PRKAR2A PRKCA PRKCB PRKCD PRKCE PRKCG PRKCH PRKCI PRKCQ PRKCZ PRKD1 PRKD2 PRKD3 PRKDC PRKG1 PRKG2 PRKX PRMT1 PRMT3 PRMT5 PRMT6 PRMT7 PRMT8 PRNP PROC PROS1 PRP4K PRPF19 PRPF4 PRSS1 PRSS8 PRTN3 PSAP PSEN1 PSIP1 PSMA6 PSMB1 PSMB10 PSMB2 PSMB5 PSMB6 PSMB7 PSMB8 PSMB9 PSMC4 PSMD14 PTAFR PTBP1 PTGDR PTGDR2 PTGDS PTGER1 PTGER2 PTGER3 PTGER4 PTGES PTGES2 PTGFR PTGIR PTGS1 PTGS2 PTK2 PTK2B PTK6 PTP4A1 PTP4A2 PTP4A3 PTPN1 PTPN11 PTPN12 PTPN13 PTPN2 PTPN22 PTPN4 PTPN5 PTPN6 PTPN7 PTPN9 PTPRC PTPRE PTPRF PTPRS PYCR1 PYGL PYGM QPCT QPRT RAB10 RAB27A RAB2A RAB6A RAB7A RAB9A RAC1 RAD1 RAD51 RAD52 RAF1 RAPGEF3 RAPGEF4 RARA RARB RARG RARRES1 RASGRP3 RBBP9 RBP4 RCE1 RCOR1 RECQL RELA REN RET RGS16 RGS17 RGS19 RGS4 RGS7 RGS8 RIOK1 RIOK2 RIOK3 RIPK1 RIPK2 RIPK3 RIPK4 RNASE3 RNPEP ROCK1 ROCK2 RORA RORB RORC ROS1 RPL3 RPS6KA1 RPS6KA2 RPS6KA3 RPS6KA4 RPS6KA5 RPS6KA6 RPS6KB1 RRM1 RRM2 RUNX1 RXFP1 RXRA RXRB RXRG RYR1 RYR2 RYR3 S100A4 S100A7 S100B S100P S1PR1 S1PR2 S1PR3 S1PR4 S1PR5 SAE1 SAT1 SBK1 SBK3 SCD SCN10A SCN11A SCN1A SCN1B SCN2A SCN2B SCN3A SCN3B SCN4A SCN4B SCN5A SCN7A SCN8A SCN9A SCNN1A SCNN1B SCNN1D SCNN1G SDHC SDHD SELL SELP SENP6 SENP7 SENP8 SEPTIN9 SERPINA6 SERPINE1 SETD7 SETDB1 SF3B3 SGK1 SGK2 SGK3 SGPL1 SGSM3 SH2B3 SHBG SHC1 SHH SHMT1 SHMT2 SI SIGMAR1 SIK1 SIK2 SIK3 SIRT1 SIRT2 SIRT3 SIRT5 SIRT6 SLC10A1 SLC10A2 SLC12A3 SLC12A5 SLC14A1 SLC15A1 SLC15A2 SLC16A1 SLC16A7 SLC17A8 SLC18A1 SLC18A2 SLC18A3 SLC19A1 SLC1A3 SLC22A1 SLC22A11 SLC22A12 SLC22A2 SLC22A3 SLC22A4 SLC22A6 SLC22A7 SLC22A8 SLC25A6 SLC28A2 SLC28A3 SLC29A1 SLC29A4 SLC2A1 SLC2A2 SLC2A4 SLC36A1 SLC46A1 SLC47A1 SLC47A2 SLC5A1 SLC5A10 SLC5A11 SLC5A2 SLC5A3 SLC5A4 SLC5A7 SLC5A8 SLC5A9 SLC6A1 SLC6A11 SLC6A12 SLC6A13 SLC6A19 SLC6A2 SLC6A3 SLC6A4 SLC6A5 SLC6A9 SLC7A11 SLC9A1 SLC9A2 SLC9A3 SLC9A5 SLCO1A2 SLCO1B1 SLCO1B3 SLCO1C1 SLCO2A1 SLCO2B1 SLCO4C1 SLK SMAD3 SMARCA2 SMC2 SMG1 SMN1 SMO SMOX SMPD1 SMYD2 SNCA SOAT1 SOAT2 SOD1 SORD SOX18 SPHK1 SPHK2 SPIN1 SQLE SQOR SRC SRD5A1 SRD5A2 SREBF2 SRMS SRPK1 SRPK2 SRPK3 SST SSTR5 ST14 ST3GAL1 STAT1 STAT3 STAT5A STAT6 STIM1 STK10 STK11 STK16 STK17A STK17B STK24 STK25 STK26 STK3 STK32A STK32B STK33 STK35 STK36 STK38 STK38L STK39 STK4 STRADA STS STX1A SUCLA2 SUCNR1 SULT1A1 SULT1C4 SULT2A1 SUV39H1 SUV39H2 SVBP SYK SYN1 SYNJ2 TAAR1 TAAR5 TAC1 TACR1 TACR2 TACR3 TAF1 TAF1L TAOK1 TAOK2 TAOK3 TARDBP TAS2R1 TAS2R10 TAS2R13 TAS2R14 TAS2R16 TAS2R19 TAS2R20 TAS2R3 TAS2R30 TAS2R31 TAS2R38 TAS2R39 TAS2R4 TAS2R40 TAS2R41 TAS2R42 TAS2R43 TAS2R45 TAS2R46 TAS2R5 TAS2R50 TAS2R60 TAS2R7 TAS2R8 TAS2R9 TBK1 TBXA2R TBXAS1 TCF4 TDO2 TDP1 TDP2 TEAD4 TEC TEK TERT TESK1 TET2 TFDP2 TGFBR1 TGFBR2 TGM1 TGM2 TGM3 TH THBD THPO THRA THRAP3 THRB TIE1 TIMM10 TIMM23 TIMP3 TIPARP TK1 TK2 TKT TLK1 TLK2 TLR2 TLR4 TLR7 TLR8 TLR9 TMEM97 TMIGD3 TMPRSS2 TMPRSS6 TNF TNFAIP6 TNIK TNK1 TNK2 TNKS TNKS2 TNNC1 TNNC2 TNNI3K TOP1 TOP1MT TOP2A TOP2B TOP3A TP53 TP53BP1 TP53RK TPCN1 TPCN2 TPM1 TPMT TPO TPP2 TPPP TPR TPSAB1 TPX2 TRAP1 TRDMT1 TREH TRHR TRIM24 TRIM33 TRPA1 TRPC1 TRPC3 TRPC4 TRPC5 TRPC6 TRPC7 TRPM1 TRPM2 TRPM3 TRPM4 TRPM5 TRPM6 TRPM7 TRPM8 TRPV1 TRPV2 TRPV3 TRPV4 TRPV5 TRPV6 TSC22D3 TSHR TSPO TSSK1B TSSK2 TST TTBK1 TTBK2 TTK TTR TUBA1A TUBA4A TUBB TUBB1 TUBB2B TUBB3 TUBB4B TUBD1 TUBE1 TUBG1 TXK TXN TXN2 TXNRD1 TXNRD3 TYK2 TYMP TYMS TYR TYRO3 TYRP1 UBA3 UBE2I UBE2N UCHL1 UCHL3 UCHL5 UGCG UGT1A1 UGT1A10 UGT1A4 UGT1A6 UGT1A7 UGT1A9 UGT2B10 UGT2B7 ULK1 ULK2 ULK3 USP1 USP10 USP13 USP18 USP2 USP7 UTS2 UTS2R VASH2 VCP VDAC2 VDR VEGFA VKORC1 VKORC1L1 VRK1 VRK2 WDR48 WDR5 WEE1 WEE2 WNK1 WNK2 WNK3 WNT3A XBP1 XDH XIAP YARS1 YES1 ZAP70 ZMPSTE24 ZNF664
